Source: Rummagene, which extracts columns of genes from supplementary tables. Genes are given as human symbols even where the study used another organism, and not in the table's order.

Genes (9): PML EBF1 GATA3 SP1 RHOXF1 NRF1 MECP2 ZFX TFDP1
Column: ABPID9-000005-026104_1.nxml--PCC
Caption: NRF1, ZFX, and TFDP1 and coculture biochips (SP1, EBF1, RHOXF1, and GATA3) were identified (**Table II**)  Top 10 TFs motifs extracted in monoculture biochips (M) and coculture biochips (C) biochips by ISMARA and sorted by z-value. “TFs motif” represents a set of transcription factors with similar target nucleotide sequence pattern identified by ISMARA. “PCC” is the gene with strongest Pearson correlation coefficient for the TF motif identified. “Pattern” describes the nucleotide sequence pattern of the motif for the PCC selected genes. The details of the analysis are given in supplementary material File 3MECP2AHR_ARNT2PMLSP1EBF1RHOXF1NRF1ZFXGATA3TFDP1

Paper: PMC8116060
